Paper: PMC8348931
Source: Rummagene, which extracts columns of genes from supplementary tables. Genes are given as human symbols even where the study used another organism, and not in the table's order.

Column: ijms-22-08078.nxml--Zeitgeber_Time
Caption: time domains, the early to mid-day (ZT02-06) and the mid to late night (ZT18-22) (**Table 3**)  Temporal distribution of P2 receptor expression in the hippocampal layersP2X1P2X2P2X3P2X4P2X5P2X6P2X7P2Y1P2Y2P2Y4P2Y6P2Y11P2Y12P2Y13P2Y14
Genes (7): P2RX1, P2RX2, P2RX3, P2RX4, P2RX5, P2RX6, P2RX7
